Gene lists read by software from the paper's tables and supplementary files (Rummagene). Names were converted to human gene symbols, whatever the organism studied; row order is not kept.

Genes (15): BCL2 BIRC5 CDC42 EGFR EZR FGF2 JAK2 JUN MAPK8 MYC PSMD12 RAC1 SKP2 TBP TP53
Column: mmr-16-02-1039.nxml--Risk_gene
Caption: NPC was measured by 10-fold cross-validation, the AUC values for which are presented in **Table IV**  Prediction accuracy of 15 risk genes for NPC after 10-fold cross-validationBCL2BIRC5CDC42EGFREZRFGF2JAK2JUNMAPK8MYCaPSMD12RAC1SKP2TBPTP53

Paper: PMC5562088
